Gene lists read by software from the paper's tables and supplementary files (Rummagene). Names were converted to human gene symbols, whatever the organism studied; row order is not kept.

Genes (6): MMP1 PGR CXCL8 PTGS1 CXCR1 ESR1
Column: main.nxml--Target
Caption: zebrafish phenotypes that may be observed following perturbation of the 8 targets of interest (**Table 1**)  Zebrafish-specific phenotypes associated with the perturbation of the NSAIDs-targets predicted to be modulated at environmentally relevant exposure scenarios (i.e. UK). (Targets: CXCL8, CXCR1, ESR1, MMP1, PGR, PTGS1, PTGS2 (no data available for CCL2))PTGS1ESR1MMP1PTGS1, PTGS2CXCL8MMP1, PTGS1PGRCXCL8, CXCLR1CXCR1

Genes (151): ASIC1 IL1A RXRB VDR CXCL9 IL6 PLAUR TCF7 SLC5A5 RORB MPO COL3A1 ADRB3 THRB MMP1 ABCC2 TFAP2A DIO1 HLA-DRA MTF1 RARA APH1A EGR1 PTGS1 HSF1 SLCO2B1 SREBF1 PAX6 ALOX5 SELP RXRA UGT1A1 AKR1C1 FOS GGT1 EPHX1 NOS2 PLA2G4C NR1H4 PGR AKR1B1 ITGB3 ABCC1 ADRA2B AKR1C2 RARB NR1H2 ABCC3 CCL2 CSF1 DHODH LTA4H CYP19A1 PTGDR ABCB1 POU2F1 PDPK1 AKR1C3 ASIC3 XBP1 ABCB11 PTGES LDLR ESR1 SERPINE1 RORA AKR1C4 ATG4B RAC1 AKR1B10 ABCC4 CSF1R LIPE PTGS2 GPR35 SLC47A1 TBXAS1 NPY1R ICAM1 NR4A2 RORC PPARA PLAT CXCR1 PLA2G1B TTR PDE4A ESR2 SLCO1B1 PLAU CA1 TRHR MAPK14 SLC6A3 PTGDS CCL26 NR1I2 CD38 CD40 ESRRA PAK1 AHR NRF1 SLC22A6 PTEN SMAD1 NFE2L2 PPARD CA9 SLCO1B3 FAAH NR3C1 F3 KCNH2 PTGER2 SELE IRF1 ITGA2B MDH1 CYP2J2 DRD1 CD69 NFKB1 APP CDC42 SLC18A2 PPARG NR1H3 CA2 TGFB1 USF1 CXCL10 CYP3A4 VCAM1 SAA1 TNF NR1I3 THBD CXCL8 EGFR CYP2C9 TP53 HIF1A ADRB1 TSPO AR TRPM2 SLC6A2 CASP8 SCN1A DHRS9
Column: mmc1.xlsx-Mechanistic_profiling_data-Target
Caption: Supplementary File 1

Paper: PMC7786791
